Paper: PMC13754567
Source: Rummagene, which extracts columns of genes from supplementary tables. Genes are given as human symbols even where the study used another organism, and not in the table's order.

Column: 41588_2026_2807_MOESM3_ESM.xlsx-Supp_Table_11-Unnamed_5
Genes (320): AAAS, ABCB1, ABCC8, ABCG8, ACTC1, ACTN4, ADAR, ADSL, AFP, AHDC1, AKR1B1, ALDOB, ALPK3, ALPL, ANG, ANKH, ANKRD26, APC, APOA1, APP, ASS1, ATG12, ATG7, ATM, ATP11A, ATP7B, AVP, AXIN1, BAZ1A, BCKDHA, BEST1, BMP7, BMPR2, BRAF, BRCA1, BTD, BUB1B, CA4, CALR, CAMTA2, CAPN3, CCM2, CD3D, CDC45, CDK5R1, CDKN1B, CDKN1C, CDKN2A, CETP, CFC1, CFTR, CHRNE, CHST6, CITED2, CLCN1, CLN5, COL4A1, COL7A1, CPA1, CTSC, CXCR1, CYP17A1, CYP1B1, CYP21A2, DAPK1, DBT, DIAPH3, DSC2, DSG2, DSP, DTNA, DYSF, EDN3, EDNRB, ELANE, ENG, EPO, ETFA, ETFDH, EYA4, F11, F12, F2, F2R, F7, FASLG, FECH, FERMT1, FGA, FGF12, FGFR2, FGFRL1, FKBPL, FKRP, FKTN, FOXL2, FOXRED1, FSHR, FTH1, FTL, FUS, FZD6, GAA, GABRB3, GALC, GALK1, GALT, GAP43, GATA2, GATA4, GATA5, GATA6, GBA1, GCH1, GCK, GH1, GHRHR, GINS1, GJB2, GJC2, GMPPB, GNA11, GP1BB, GPATCH3, GRHL2, GRN, GUCY2D, HAMP, HBA1, HBA2, HBB, HBD, HBG1, HBG2, HBM, HDAC5, HFE, HHIP, HMBS, HNF1A, HNF4A, HNRNPA0, HSCB, HSD3B7, HSPB1, IDUA, IFITM5, IGF1, IL10RB, INS, IRF6, ITGA2B, KCNH2, KCNJ11, KCNK12, KCNN4, KISS1, KLF1, KLHL40, KRIT1, LAMTOR2, LDLR, LHX4, LIF, LPL, LZTR1, MC3R, MC4R, MECR, MEF2C, MEFV, MKRN3, MLC1, MLH1, MSH2, MSH6, MYH6, MYO7A, NAGS, NEUROD1, NEXN, NF1, NFATC1, NIPBL, NKX2-5, NMNAT1, NPHS2, NR4A2, NRGN, OVOL2, PAH, PARK7, PARN, PAX6, PAX9, PCSK9, PDGFRA, PDX1, PEX7, PGAP3, PIGM, PIGY, PKLR, PLEKHG4, PLN, PMM2, POLR3A, POMC, POMT1, POU1F1, PPARG, PPOX, PRDM13, PRKAR1A, PRKN, PRM1, PROC, PROCR, PROK2, PROS1, PRSS1, PSEN1, PSMB4, PTEN, PTF1A, RAG1, RAPSN, RARS2, RB1, RBM8A, REEP1, RET, RNASEH2C, RNF114, RRAGA, SAA1, SCN3B, SCN8A, SDHA, SEC23B, SELENON, SEMA3C, SEPTIN9, SERPINC1, SERPING1, SHH, SIGMAR1, SIRT3, SLC16A1, SLC16A12, SLC22A5, SLC26A4, SLC29A3, SLC2A1, SLC2A2, SLC40A1, SLC4A1, SLC4A4, SLC7A2, SLITRK1, SMAD4, SMAD6, SMARCB1, SMN1, SNCA, SORD, SOX10, SOX9, SPINK1, SPR, STEAP3, STK11, STUB1, STXBP1, SYNPO, TARDBP, TBX1, TBX18, TBX2, TBX20, TBX4, TBX5, TBX6, TCAP, TERT, TGFB1, TGFB3, TGFBR2, TH, THAP1, THBD, THBS1, THPO, THRB, TMEM127, TNFRSF11A, TNNI3, TRPM1, TSC22D2, TSPAN12, TTPA, TUBA3D, TWIST1, TYR, UBE2B, UNC13D, UNC45A, UROS, USH2A, VCL, VCP, VHL, VWF, WDR36, WFS1, XPC, XPNPEP3, YWHAE, ZIC2, ZNF644

Column: 41588_2026_2807_MOESM5_ESM.xlsx-Sheet1-Unnamed_4
Genes (134): ASCL1, ATF6, BCL6B, CEBPA, CEBPD, CEBPG, CTCF, CTCFL, E2F6, E2F7, EBF3, EGR1, EHF, ELF1, ELF3, ELK4, ESR2, ETV1, FLI1, FOXB1, FOXC1, FOXC2, FOXD2, FOXE1, FOXI1, FOXK1, FOXN3, FOXO4, FOXP2, FOXP3, GABPA, GATA6, HES1, HES2, HIC2, HNF1B, HNF4A, HNF4G, HOXA10, HOXB13, IKZF1, INSM1, JUN, JUND, KLF1, KLF11, KLF12, KLF14, KLF15, KLF16, KLF4, KLF9, LMX1B, MAX, MAZ, MEF2A, MEIS2, MXI1, MYC, MYCN, MYOD1, MYOG, MZF1, NEUROD1, NEUROG2, NFIA, NFIB, NFIC, NFIX, NHLH2, ONECUT1, ONECUT3, OTX2, PATZ1, PHOX2B, PLAG1, POU3F1, PPARD, PRDM1, PRDM9, RFX3, RREB1, RUNX2, SNAI1, SOHLH2, SP1, SP2, SP3, SP4, SP5, SP8, SPIB, TCF3, TCF4, TCFL5, TEAD1, TEAD3, TFAP2A, TFAP4, TFEC, THAP1, THRB, TP53, TP73, YY2, ZBTB14, ZBTB7A, ZEB1, ZIC4, ZKSCAN3, ZKSCAN5, ZNF135, ZNF148, ZNF257, ZNF263, ZNF281, ZNF320, ZNF324, ZNF331, ZNF341, ZNF343, ZNF354A, ZNF384, ZNF454, ZNF460, ZNF530, ZNF549, ZNF610, ZNF692, ZNF707, ZNF708, ZNF740, ZNF93, ZSCAN31

Column: 41588_2026_2807_MOESM5_ESM.xlsx-Sheet1-Unnamed_5
Genes (135): ASCL1, ATF6, BCL6B, CEBPA, CEBPD, CEBPG, CTCF, CTCFL, E2F6, E2F7, EBF3, EGR1, EHF, ELF1, ELF3, ELK4, ESR2, ETV1, FLI1, FOXB1, FOXC1, FOXC2, FOXD2, FOXE1, FOXI1, FOXK1, FOXN3, FOXO4, FOXP2, FOXP3, GABPA, GATA6, HES1, HES2, HIC2, HNF1B, HNF4A, HNF4G, HOXA10, HOXB13, IKZF1, INSM1, JUN, JUND, KLF1, KLF11, KLF12, KLF14, KLF15, KLF16, KLF4, KLF9, LMX1B, MAX, MAZ, MEF2A, MEIS2, MXI1, MYC, MYCN, MYOD1, MYOG, MZF1, NEUROD1, NEUROG2, NFIA, NFIB, NFIC, NFIX, NHLH2, ONECUT1, ONECUT3, OTX2, PATZ1, PHOX2B, PLAG1, POU3F1, PPARD, PRDM1, PRDM9, RFX3, RREB1, RUNX2, SNAI1, SOHLH2, SP1, SP2, SP3, SP4, SP5, SP8, SPIB, SPIC, TCF3, TCF4, TCFL5, TEAD1, TEAD3, TFAP2A, TFAP4, TFEC, THAP1, THRB, TP53, TP73, YY2, ZBTB14, ZBTB7A, ZEB1, ZIC4, ZKSCAN3, ZKSCAN5, ZNF135, ZNF148, ZNF257, ZNF263, ZNF281, ZNF320, ZNF324, ZNF331, ZNF341, ZNF343, ZNF354A, ZNF384, ZNF454, ZNF460, ZNF530, ZNF549, ZNF610, ZNF692, ZNF707, ZNF708, ZNF740, ZNF93, ZSCAN31
